Paper: PMC8426490
Gene lists read by software from the paper's tables and supplementary files (Rummagene). Names were converted to human gene symbols, whatever the organism studied; row order is not kept.

Column: 41598_2021_97362_MOESM1_ESM.csv--Table_S1_The_differentially_expressed_genes_DEGs_between_low-and_high-risk_group_based_on_the_m6A-LPR
Caption: cohort (|log2 (fold change) |> 1 and p < 0.05) (Additional file 1 Table **S1**)  Supplementary Information
Genes (898): INSM1, PIP, CA9, HBB, CD1B, C6orf58, MAGEC2, CHRM2, FETUB, ERP27, TNFSF8, CHRDL1, H3C4, EPO, MLNR, NPAS4, CD79B, FBN3, PHOX2B, UPB1, FEV, RBM24, LCE1E, VPREB3, XPNPEP2, ANKRD62, SCG2, IGSF1, CDX1, PDE6G, SLFN14, CEL, DSG3, NPSR1, SCRG1, SELE, GPM6A, CLEC4M, MYL7, INS-IGF2, COL19A1, PKP1, STXBP5L, PRSS1, MEP1A, TCL1A, CELA2B, MBD3L1, NMU, TP63, NTF4, MYT1L, H2AC14, TUBA3C, COL11A2, IL20RB, TRPA1, P2RY10, P2RY14, ARHGDIG, ADAM2, TNNT3, ZNF831, TPH2, MAP4K1, SERPINB13, CDH18, C2orf66, ATP1A2, CIMIP1, PTGES, CLEC4G, EVX1, VEGFD, TBC1D10C, GPR171, MROH2B, SPRR1A, SYNPO2, SALL3, CLEC4F, DUSP9, GRM4, SCGB1D2, PDIA2, CLPS, SLC18A1, BANF2, TG, SPMIP6, TRAF3IP3, NELL1, TPH1, SERPINI2, SLURP1, NOTUM, HBA2, SCNN1G, IGF1, HEPACAM2, ASPG, RIMS1, SLIT3, CARTPT, CRLF2, PCP4, KCNV1, SPRR2G, CTSV, KHDRBS2, BPIFA1, BRINP2, TENM1, H2AC7, CIROZ, TNFRSF13B, ARPP21, STAR, MROH9, PLD5, TMEM252, CD300LG, DAZL, CFAP141, TYR, SRRM4, G6PC2, IFNL3, MYT1, S100P, VTN, PTX3, CYP4F8, CA6, ALDH3A1, CACNA1I, CYP2F1, CALY, PRR33, KRT27, GABRA1, CTRB2, PGLYRP2, OCSTAMP, ALDOB, PNLIP, SCG5, KRT5, KLHL14, ACAP1, XAGE2, KLHL1, RFX6, SYNGR4, CD27, CDH26, KCNB2, CRYGD, PRR9, UGT1A10, IKZF1, KIR2DL4, SPIB, ENPP7, HSPB6, ZNF114, KCNH6, GPR119, ZP2, SCN2B, NPAP1, CCDC33, AMER3, CDK5R2, CCDC60, NOL4, TSHB, CD19, CFC1B, SPAG6, KLHDC7B, IRX2, SLC14A1, SH2D5, RASGRP2, HOXD12, MYH7, SPIC, TMPRSS11D, PRSS3, KRT6C, MAGEA12, MAGEA11, HPR, TMPRSS11E, EIF4E1B, CNR1, ABRA, SST, ESPN, F13B, TM4SF20, CLEC4C, HAS1, SH3GL2, CA1, CD1C, SELL, ALPP, SLC5A5, SCGB1A1, LIPK, HSPB3, C12orf42, OR52E8, DMRTA2, CHGA, TBC1D3D, TIMD4, MAP3K19, GUCA2A, SHISAL2A, IFNL2, FOXL2, GABRG2, KRT16, PRR35, NKX1-2, SCRT2, ITK, ALDH3B2, KRT81, MS4A18, IAPP, DUSP26, SLC32A1, MEP1B, SPX, HLA-DOB, ALPG, EPHA5, ZNF80, PYGM, MAP3K15, TMEM196, CXCR5, OR13J1, IL13RA2, SPACA3, CRB1, CSF3, ADCYAP1, PRIMA1, TDRD10, CCR4, DAW1, RNF17, CNTNAP2, GCG, HSF5, CUZD1, HSPB7, MT4, PYDC1, MYADML2, PIRT, NCR3, DPPA4, SVOP, SHD, SPRR1B, CLDN6, BLK, SLCO1B3, CRCT1, INS, HES2, LTB, AQP12A, CMTM5, TNFRSF13C, IL36RN, CRB2, C8G, PCDH15, NEU4, LGI1, CELF3, GSTA2, CETP, CACNG7, GSTA3, AGTR2, MMRN1, LCN15, ACTL6B, FGF19, GFY, KRT9, MUC21, ODAPH, GP2, MUC16, LRRTM3, SLC7A14, H2AC13, OPRD1, AGTR1, RPTN, CYP24A1, LRRTM4, AHSG, ZNF750, AFF3, FGF23, CTRC, MS4A1, CD22, OR2L13, MEDAG, SCRT1, KRT78, KRT6A, C1orf141, DDX25, ACTC1, CLEC2L, KCNC1, OPRK1, TGM5, GRIP2, GPR26, ZCCHC18, GOLGA6L2, CPS1, KISS1, KCNA5, GIMAP5, CEND1, OPRM1, RXRG, S100A2, HEPACAM, TCEAL5, PCDHGB1, TRIM71, CCDC190, CPA2, AMY1B, NEUROD1, KCNJ6, CGA, PLAC1, SERPINB3, HEMGN, CPA1, ST18, NKX2-1, FRMPD4, TRARG1, UNC80, BEND4, UGT1A6, DSCAM, MGAM, TAFA4, TRPM6, ASTN1, OSR1, PRB1, NOVA2, NXPE4, MAGEB2, MS4A4E, ALDH1L1, OLFM3, SFRP1, PMP2, LBP, SHISA7, TSPYL6, NXPE2, CCL17, SNAP25, UGT2B10, PTGDR2, LCN8, TSBP1, RUNDC3A, LCN10, PPP1R1A, PIWIL3, MAGEA3, VWC2, PLA2G2F, KCNMB1, IDO2, ARL14EPL, CYP4F22, PADI4, SLC4A1, LBX1, RSPO3, LRRC26, KRT73, TACR1, GSDMC, POU2AF1, C22orf42, PRUNE2, MAB21L2, LDB3, PAX5, BTLA, INSL6, CTSG, HOXC12, CASQ1, MYOCD, TEKT1, FCER2, GBP6, CCKAR, SLC5A7, INA, SCGN, RBFOX3, C7orf57, CCR7, ACKR1, TBC1D26, PI16, SMYD1, BHLHA15, AMY2B, FCN1, HMGA2, GPR6, UCP1, ADAM33, SNAP91, PNMA5, SNCB, DACH2, GRIA1, LCE3D, ACP7, PHOSPHO1, A2ML1, ASGR2, GATA5, SLC12A1, TGM4, CCK, ZFR2, TMEM40, PLA2G1B, CCL21, CNTN2, SLC17A6, CD5L, OGN, DGKB, FAM135B, CBLN4, CPLX2, PCDH8, LYPD8, SERTM1, FAM163A, PCSK1, MAS1L, FCRL2, ZSCAN4, RNF225, CIDEA, LHFPL7, GAPT, TEX55, PARP15, FABP2, OBP2B, CRABP2, DNAAF6, GRPR, PGA5, TMEM270, KRT4, FABP4, LHCGR, H2BC18, SFTPB, POPDC2, SSTR4, APOA1, TMEM213, FCAMR, ANK2, GCK, CNMD, SHISAL2B, THRSP, CPB2, CHRDL2, ZNF280A, OR52N4, CRHBP, SLC5A8, GREM2, NSG2, C17orf78, KLHL32, MAGEA10, NRXN1, TNMD, HP, CAPZA3, MMP3, CELA3A, SSTR3, CRISP1, KCNA4, UNC13A, SLC4A10, NUP210L, CDH10, AMY1A, PCARE, PHF21B, KCNC2, SLC1A6, CXCL13, HBA1, CFP, RETNLB, APOL5, DEFB124, KCNA1, HHATL, ALLC, VIT, EZHIP, CD37, MS4A10, ATP6V0A4, CCL14, PAEP, MYBPC1, CHI3L2, CABP7, LHB, CMA1, TCEAL2, PPP2R2C, MGAT4C, CTCFL, CELA3B, PAX9, TMEM179, H3C10, BMPER, SPDYC, CA12, NCCRP1, MATN4, CACNA2D2, LY6D, INSRR, ALAS2, FDCSP, PPY, KCNE1, FAM180B, CGB8, SPATC1, BPIFB4, CD52, CNTNAP4, MAGEA4, ABCC8, CFAP47, ABCC12, PLP1, FCMR, CD48, PPBP, SIT1, NAT16, LILRA4, UGT2B28, CD40LG, MT1G, NR0B1, CNN1, CLDN19, RIPOR2, CLEC3A, NIBAN3, WDR49, SPANXB1, SSX1, OR1N2, FCRL1, HOXD13, SLC26A3, RIMBP2, MAL, KNCN, CA10, SLC38A5, GLRA1, ARRDC5, RHOH, TF, SYT10, RPRM, TKTL1, TMEM278, SPINK4, DNASE1L3, XKR4, CADM3, IGF2, TMED6, OSTN, SPINK7, PATL2, ADIPOQ, GLYAT, PDZRN4, KCNMB2, KCNA7, ASIC2, APOA5, IL13, FAM25A, NTRK1, C16orf89, SYNM, WT1, ASCL4, CSN3, CCL16, HOXD11, H3C2, ASB2, PNMA3, RSPO2, SYCN, TTR, MRAP, GRIA3, CPB1, ADH1B, SACK1A, CLNK, PABPN1L, CTRL, NELL2, WDFY4, STAP1, PRSS55, BTBD16, EGF, TIFAB, CSAG1, BTNL2, VWA5B2, CGB2, FABP7, BNC1, CNTNAP5, CLCA4, H2BC26, PRB2, SYT4, ATOH1, TACR2, SRY, MAT1A, GNMT, CLCA2, AMY2A, TLR10, RBPJL, BPIFB2, PLIN4, ZFP42, LEP, PKD1L2, FAT2, OR3A2, IL36B, HOXB8, SLC39A2, KLK1, CCL26, PROK1, CDH12, GSG1, FYB2, ARMC12, GLRA3, TNNT1, SLCO1B1, AIRE, BEST2, AGXT2, SHISA8, TEX11, CWH43, SLC5A10, PLIN1, DLK1, USH1G, ARX, ALB, AQP8, NKX2-2, CARMIL2, CLIC3, SLC6A4, RGS9, SLIT1, APOA4, CLEC17A, SLC7A10, EREG, HBE1, TESPA1, SPRR2A, ERICH4, CFAP77, IRX4, HAND1, STMN4, LINGO3, FRRS1L, RIPPLY2, ANKRD30A, NPPC, CELA2A, SCG3, CPA5, OR13A1, LCN6, KRT72, DES, UGT2B11, SP8, LMOD1, MUSTN1, FCRLA, MYH2, LGI3, HSPA6, MYL2, FMN2, IL24, MYOC, SCN4A, KCNB1, CCL19, PTPRN, P2RX5, KLK9, TAFA1, SLC30A8, RNF103-CHMP3, DPP6, MAGEA6, PCSK1N, CGB7, ABCA8, IL1R2, FOXL2NB, PCSK2, CP, MAPK4, ARC, LGALS7, SFTPC, NXPE1, ACTG2, GPR18, P2RX2, SPMAP2, GUCA1C, HMGCLL1, NEUROG3, GPR83, UTS2R, CCL23, GRAPL, GUCA2B, ANGPTL7, CNR2, GJD2, CHGB, DKK1, DSG1, NRSN1, IRX1, GPR87, PTCHD3, PRKCB, UCN3, CHRNB2, CTRB1, SCARA5, H2BC14, ELAVL4, GABRA3, XKR7, TRIM7, ANKRD55, TSPAN7, TRDN, ZAP70, PGM5, FFAR1, TTC24, PLCXD3, CR2, PLA2G2D, WDR38, IL20, KCNK16, GP1BA, OTOGL, RLBP1, PNLIPRP1, FCRL3, NPY4R, CCL25, CYP4Z1, PLA2G2A, TH, GAD2, TAGLN3, PSAT1, TBX4, TCL1B, CGB5, CLPSL1, RYR3, STUM, KEL, CCDC178, PRSS33, LIX1, GRIA2, SNCG, CD79A, WNT3A, GALNT8, OLIG1, INSL4, ATP4A, KRT222, ANKRD66, KCTD19, TNR, MYH11, SCGB2A2, SNTN, CACNA1S, ODAD1, S100G, ACER1, SLC8A3, NKAIN2, TNNI3, ANKUB1, DPP10, ZC3H12D, CASQ2, APOB, ALPI, APOBEC4, ICAM3, OR4C6, PNLIPRP3, DPYSL5, CTXN2, LYVE1, IGFL1, SNTG1, HAS3, PM20D1, NTRK3, AQP12B, SLC2A4, CRYBA2, TTC29, MLC1, GPHA2, TMEM52
